Paper: PMC8770509
Gene lists read by software from the paper's tables and supplementary files (Rummagene). Names were converted to human gene symbols, whatever the organism studied; row order is not kept.

Column: 41598_2022_4971_MOESM1_ESM.docx-5-Symbol
Caption: a high cholate, cholesterol, fructose and saturated fat and methionine- and choline-deficient diet (Table **S1**)  Supplementary Information
Genes (21): AGR2, ATP2B3, ATP6V0D2, CD68, CRLF2, DCST1, DCSTAMP, ETNPPL, GPNMB, LGALS3, LPO, MCOLN3, MOXD1, MT1A, NANOS1, PEBP4, PLP1, SLC25A25, SLC51B, SPP1, SQLE

Column: 41598_2022_4971_MOESM1_ESM.docx-6-Unnamed_0
Caption: a high cholate, cholesterol, fructose and saturated fat and methionine- and choline-deficient diet (Table **S1**)  Supplementary Information
Genes (17): CD68, CYP51A1, FDPS, GPNMB, ISG15, LGALS3, MOXD1, NANOS1, PAQR7, PLD3, PTPRU, SLC25A25, SLC51B, SMPDL3A, SPP1, SQLE, SRGN

Column: 41598_2022_4971_MOESM1_ESM.docx-9-Gene_symbol
Caption: a high cholate, cholesterol, fructose and saturated fat and methionine- and choline-deficient diet (Table **S1**)  Supplementary Information
Genes (17): CYP51A1, FDPS, GPNMB, ISG15, LGALS3, MOXD1, NANOS1, PAQR7, PLD3, PTPRU, SLC25A25, SLC51B, SMPDL3A, SPP1, SQLE, SRGN, UBA52

Column: 41598_2022_Article_4971.nxml--Symbol
Caption: using next generation sequencing (Table S4). From each library, clean read sequences (46.8 × **1**)  Selected hepatic transcripts differentially upregulated in male pigs fed the steatotic diet according to RNAseq at the level of FDR < 0.001 and FPKM ≥ 0.3LGALS3GPNMBCD68SLC51BSPP1MT3AGR2PEBP4SLC25A25ETNPPLMT1DSQLEMT1AMOXD1NANOS1
Genes (14): AGR2, CD68, ETNPPL, GPNMB, LGALS3, MOXD1, MT1A, MT3, NANOS1, PEBP4, SLC25A25, SLC51B, SPP1, SQLE
